Paper: PMC4059853
Gene lists read by software from the paper's tables and supplementary files (Rummagene). Names were converted to human gene symbols, whatever the organism studied; row order is not kept.

Column: 40064_2014_Article_998.pdf-3-Agro_well
Genes (8): ACKR2, ARHGEF15, C2, C6orf47, DIO2, F5, GPANK1, MAB21L3
